Paper: PMC2099428
Gene lists read by software from the paper's tables and supplementary files (Rummagene). Names were converted to human gene symbols, whatever the organism studied; row order is not kept.

Column: 1472-6823-7-8.nxml--Region_Affected
Caption: Eleven somatic mutations were identified in 6 of 18 chief cell adenomas (Table **2**)  Summary of somatic mutations identified in parathyroid adenomasND516S rRNACO1D-loopND1Thr tRNAND4ND2ND4LND6CYTBnon-coding
Genes (13): MT-CO3 MT-CO2 MT-ATP6 MT-ND4 MT-CYB MT-ND6 MT-ND2 MT-CO1 MT-ND1 MT-ND3 MT-ND4L MT-ATP8 MT-ND5

Column: 1472-6823-7-8.nxml--Gene_affected
Genes (7): MT-ND1 MT-ND4L MT-CYB MT-ND4 MT-ND5 MT-ND6 MT-ND2
